Paper: PMC12624183
Gene lists read by software from the paper's tables and supplementary files (Rummagene). Names were converted to human gene symbols, whatever the organism studied; row order is not kept.

Column: BJH-207-1832-s002.xlsx-Supp_Table_2-Unnamed_1; BJH-207-1832-s002.xlsx-Supp_Table_5-Unnamed_1
Genes (10): BCL2, BTNL2, CD86, CXCR5, EOMES, ETS1, EXOC2, HLA-B, LPP, NCOA1
